Gene lists read by software from the paper's tables and supplementary files (Rummagene). Names were converted to human gene symbols, whatever the organism studied; row order is not kept.

Genes (44): RAC2 SPI1 IL7R PTGS2 JUND CXCL8 CSF3R GADD45B TNFRSF1A ITGA2B SOCS1 MMP9 CXCR4 CSF1R STAT1 NFKBIA CD14 TP53 CDKN1A CYCS PIK3R1 IL1B GADD45G BCL2A1 ICOS CSF2RB TNF MYC FN1 MAP3K8 GADD45A TNFSF10 DDIT3 NRAS NFKB2 IRS2 JUN CDKN1B ITGAM ZEB1 RXRA FOS BTK MCL1
Column: v1.xml-Table_2-Ensemble_ID; v1.xml-Table_2-Gene

Paper: PMC13761565
